Gene lists read by software from the paper's tables and supplementary files (Rummagene). Names were converted to human gene symbols, whatever the organism studied; row order is not kept.

Genes (811): SLFN13, RIN2, TEX38, PARP8, CAMKK2, C6orf89, SAP30L, ARL8B, HOMER2, ELK4, GATD1, RBM18, FER, ZNF440, PLXNA4, HM13, DNAJC6, ADGRG6, BAG1, CYB5R4, HSPA12A, PHLDA3, TMEM245, RBBP5, TRIM44, VANGL2, SMKR1, PTK2B, DYNC1LI2, TRAF3, GATA6, BEND4, TNPO1, SUV39H2, ATXN7L3B, SBNO2, DHX35, NMNAT1, ZNF557, UBE3A, TMEM121, IQSEC2, C3orf18, MLXIP, SHE, MMP16, PAK3, TUSC2, LDB3, FAHD1, KCTD15, MARS2, TSR2, TMEM217, FIGN, TMEM64, PRR20D, WDR7, PRR20B, GZMB, ABRACL, FAM234B, PML, HAPLN4, AMT, PTGFR, SLC35B4, TLK2, SLC25A35, CPD, ADGRB3, KCNIP2, CBX2, ZNF264, KIF20A, KLHL18, NCAM1, HPGD, PRR11, KRT74, WIPF3, MECP2, SH3TC2, PAN3, TAB2, CHAMP1, CCDC117, ACSL6, NKX3-1, PEAK1, CYP7B1, CSTPP1, AMBN, BCLAF3, H3-3B, GALNTL6, NCOA3, METTL4, UNC5D, RCE1, ABI2, CDC42SE1, CD300LG, HOOK3, TRIB2, TECTB, WDR64, ROBO2, TAF1, RNF168, PI15, NSD3, POMGNT1, FGR, STC1, PNPT1, ZNF491, CCSER2, IBSP, TRDMT1, ANKRD12, IPMK, FAM107B, TMED7, SLC35D4, CACNA1C, FEN1, PIEZO2, B3GALT1, GK5, CELF2, CDCA7L, GNA13, SMYD4, SLCO2B1, SHC3, NME6, CASP7, PDPN, TNFSF14, PDS5B, ZC3H12C, DNASE2, ZNF550, IL13RA1, CD226, CSRNP3, MR1, LGI2, RALB, ZC3H6, NAA15, CXorf38, FAIM, LAD1, RELN, LOXL4, OSBPL8, TASL, KLF13, MEIOC, TSPAN9, HCK, LCE1E, MAPK1, CNTN2, PLOD2, TINF2, PTAFR, FYN, PLCB1, C17orf75, AGFG1, RAD51C, ZNF614, LMO3, NHSL3, TMEM59, STK4, VHL, SLC39A6, TMEM161B, GRAMD2B, PEF1, SPEG, RBSN, IGF1R, USB1, TXNDC17, SRSF10, MCC, OGFRL1, CTSB, GJC1, LYSET, COXFA4, LIPG, MYSM1, ZKSCAN1, RSPH4A, RAB35, SINHCAF, SSPN, LONRF2, ZNF691, SLF2, RAB6C, RBBP9, PROK2, ZNF441, AP1B1, ZDHHC3, RPS6KA3, IVD, PELI1, TMEM130, ZNF618, IFT56, PDIA4, SLC25A26, EML1, ATP2B1, PLTP, SLX4IP, ARHGEF39, TRPV4, WIPF1, CMKLR2, SOX6, ILDR1, FLT1, CNOT7, ESCO2, CDK6, FGF5, CLINT1, PLCXD2, RRP7A, ZNF609, GLS, HIP1, PLEKHM1, RIC1, TOP1, SLC32A1, SERPINE1, BACH2, UQCRB, SRGAP2, PRR20E, TNRC6B, NKD1, EPB41L5, LATS2, GNG12, GTF3C4, TOB2, HAPSTR1, ANO3, ZBTB20, REST, FMN1, CAMSAP3, TBC1D16, SOCS4, PRR20C, SOCS2, ENSA, RHO, MYT1, SLC38A1, RAB11FIP2, NR6A1, MICOS10, CDK1, RPS6KA6, EMC3, SKP2, CCNG2, TRERF1, GRIK3, HOXB2, PTPRO, FANCF, SKIL, ISCU, SGTB, OLFM3, ENAH, VAMP4, SSR1, AFF1, NCK1, ZSCAN25, RCOR1, GIPC3, MGA, TRIQK, TAF8, PRKG2, MINDY2, SMAP1, MARCHF1, SECISBP2L, MPHOSPH9, ANKRD46, FAXC, ARPC5, HOXD8, ADAT1, FGFR1OP2, SLC45A2, ZNF599, RAB3B, EIF2B2, ZFPM2, PHC3, DNAJB5, KDSR, UHRF1, MAPK8, MED14, ADAM20, FLVCR1, HES2, TMED9, CLCN4, IL6ST, FCGR1A, ZFP36L2, B4GALNT1, LCN10, ZNF559, PAPPA, SLC38A5, VGLL3, GRB2, TUBGCP4, GOLT1A, WNT5B, DUSP3, TMX1, LSM11, ZNF84, QSER1, NTNG1, ATPAF1, ZNF449, CCDC88A, XK, PTGES3, TAB3, RUFY3, BNIP5, INO80D, BAALC, LRRC28, CACUL1, GABRA5, DOT1L, KLHL36, CNTN1, USP13, CECR2, HERC1, TGFBR2, PDE1C, ERCC6L2, TTL, ABCC5, MKNK1, AMER1, STX11, CEP83, AMIGO1, SPECC1L, LYN, ZNF260, TMEM154, TTC28, APOO, NFYA, ZNF595, TMCC3, GABRA3, APPBP2, CHM, OTUD3, SIM1, VCL, RNF20, ZRANB1, PHETA2, LHFPL3, TMOD2, CYP4A22, SLAIN2, STON1-GTF2A1L, USP33, MRPS2, DSTYK, ALDH3A2, RNF41, MEF2A, FLG2, BMP2, ZMAT3, ACVR2A, AKAP19, KRTAP10-11, SNIP1, RCC2, KIF2A, CACNA1E, BCL11B, NEBL, ZNF48, DOCK11, NCAPG, ARHGAP29, WDFY3, NFAT5, ULK2, SBDS, DDHD1, TUSC3, NRG1, CRLS1, AKAP17A, GPNMB, SUFU, ACTC1, PPP1R12B, PBX1, PRR20A, CCDC121, KCND2, SERINC1, ATG2B, FOXQ1, PTK2, YTHDF2, PPP1R3B, MBL2, SAMD4B, GALNT6, CHD1, ALDH1A2, TANC2, SPN, TET1, LIMS1, CGNL1, ZNF704, BKGD, ADGRG2, PLIN3, CA3, POU3F2, OR12D3, CARF, UBE2L3, DNAJC27, NPAS4, TNRC6C, UNC80, ITGA6, TRIAP1, CAPRIN1, FTSJ1, CD274, GIMAP8, TACC1, GPR155, NPC1, ARL15, SCML1, AMMECR1L, ZSCAN23, RAB10, AJUBA, ZHX1, DAZAP2, JADE3, HDX, CELSR3, RBBP4, SENP1, LNX1, FOXP1, CCNI2, PARP14, TRIM62, PPP1R15B, CD84, HLA-DPB1, MBTD1, GRIA4, IPPK, CSMD1, CNPY1, IGF2R, GAS7, VANGL1, TMUB2, CLCF1, MTCL3, SCN4A, TENM1, SCN8A, MPPED1, B3GALNT1, MAP3K11, NT5DC1, SPTBN1, ELAC1, PTPN11, LRRTM1, FRMD5, ASXL3, ANKH, DBT, SLC20A2, ADCY7, TMPRSS11B, FAM227A, CD28, POGLUT3, GLT8D1, PLCH1, COLEC11, KCNJ13, VAMP7, PANO1, ZNF805, CD3G, SULF1, RIMKLB, ZNF451, SP1, BNC1, SND1, SOST, RXFP1, RAPH1, ZZEF1, WDR31, NR3C1, RAB11A, TUB, CHFR, RPL15, SLC2A12, DFFA, DGKE, YEATS2, ABHD15, E2F7, ZNF426, JADE2, CC2D1B, AGPS, CCDC68, SMOC1, NDFIP2, GPR156, DMRTA1, SLITRK2, CREG1, NT5E, AGK, SLC35A2, ATP2C1, ADNP2, ATAD1, RP1L1, NRN1, UGT3A1, URB1, KY, GABPA, NDST3, CCDC62, NR2E1, KIRREL1, ENPP6, CNDP2, FBN3, GTF2A1L, UBE2G2, POLH, TRPV5, NPR3, SEMA5A, RAB6D, ABCC9, NR2C1, CREBRF, AQP8, USP15, CAMSAP2, IQCB1, CYLD, ITPRID1, TMEM106C, SLC12A2, KIAA0408, FCHO2, PPM1E, GNAQ, KBTBD4, DISC1, IRF1, CACNB2, DYRK1A, MPLKIP, LRCH1, SLC33A1, SMIM14, KPNA1, RLIM, TFDP1, DCHS2, DGCR8, HTR7, KLF9, TMEM86A, PPM1K, ESYT2, DENND1B, RPS6KB1, SYT14, MCFD2, UBE2W, GEN1, FOXN3, ZNF578, AK7, E2F2, POP1, PTBP3, UBN2, UBR3, NRIP1, SLC2A1, CENPU, DGKH, NSD2, WASHC4, BMPR2, TCF4, CALHM4, CRAMP1, PPP4R3B, MRPL57, YWHAB, CEACAM1, ATP2B2, CDC40, SRSF8, RPS6KA2, TMCC2, IGF2, TTPAL, SKA2, TMEM132C, NR4A3, PLS3, FXN, GAB1, LDLRAD2, ABRAXAS2, LBR, KCNH5, LOX, EIF4G3, STAMBP, ARAP1, POLR3G, KIAA1958, CYP20A1, STRN, GPM6B, CSRP1, ZNF862, TIPARP, GTF2H1, FOXK1, MEOX2, PIP4P2, HIPK2, BLTP3A, MLEC, FASTKD1, TOM1L2, PPP1R9A, PABIR2, NUAK1, ZNF384, TIGAR, RAG1, TMEM70, SMG6, PGR, ERMP1, DMRT1, STAC2, CRELD1, TWIST2, PLXNA2, PCBP2, PTGER3, CLXN, CASP10, DIO2, CREB1, TOMM40L, WASF3, SOX12, OTUB2, GSE1, DIXDC1, FRZB, CSNK1G2, PIAS4, TRNP1, MVB12B, ADAMDEC1, HDIP1, ZC3H13, NR2C2, C4orf46, ACTL6A, PANK4, DCAF4L2, SLC7A11, SLC7A6, UST, CCND2, GPRASP1, KDM6A, PRR23C, RNF150, SLC24A2, DHX40, DMXL2, SRSF3, RBMS3, GATAD2A, ZNF281, CCNP, MBNL3, MTDH, WNT10A, DPP4, VPS53, ZNF75A, OPN5, TCTA, MPP3, TNFRSF9, CDPF1, FAM53B, ALG9, ASXL2, FSHR, DLX3, FKTN, CNTN5, MIER2, NDEL1, GAB2, RBM12, DNAAF11, SP100, SLC4A9, PDE4D, PLAGL2, ELAPOR2, ETV6, CTBP2, NLRC5, SIX4, LIMD1, PLEKHA8, BICD2, HPSE, ARID5B, SMCO1, PYCR1, MTCP1, PAPOLA, RAB11FIP1, USP6NL, SLC14A1, RAB30, TRAPPC13, RAP2A, SH2D4B, PCDH17, NIPSNAP2, CCNY, CCDC178, TCIM, CCNJ, KLF6, FBXL3, ETS1, FZD3, ZXDC, TWF1
Column: peerj-10-14062-s001.xlsx-Sheet1-Supplementary_Table_Target_Genes
Caption: we identified 1,629 target genes from at least one of four target prediction algorithms (**Table S1**)  Target genes raw data from different tools  Click here for additional data file

Genes (211): BMP8B, FKBP5, DCAF12, RBMS3, PLAGL2, COQ10B, GOLT1A, TRAF3, DYNC1LI2, VANGL1, TFCP2L1, PAG1, MAPK1, BCL2L2, ZNF514, TSPAN17, CSNK1G1, TMEM245, METTL4, WBP2, RIMS4, SAMD1, PAPOLG, MNAT1, DACT1, IL6ST, UMPS, AGO1, ZNF507, TOLLIP, ARL10, GRIK3, MARCHF6, SOX7, LDLRAD2, RAB11A, ALPK3, ZFPM2, TLR8, REST, RAB15, FBXL20, PDE1B, KIF26B, UCK1, DENND2B, PITPNA, SFT2D3, KDSR, H3-3B, ADD2, JADE2, MED19, IL1RAPL1, MRTFB, CDC42BPA, NUP155, NOVA2, NFRKB, AAK1, DDI2, GSTM4, SAR1A, CSNK1G2, RSPH4A, NHSL3, NUFIP2, ANKRD52, KIF2A, FANCA, FRMPD4, AP1AR, IPO9, HNRNPA1, CSRNP3, TRABD2B, DCBLD2, TAF1, TCF23, KPNA6, HSPA12A, SOBP, MAPK1IP1L, EIF4G3, C15orf61, ZNF652, NXPE3, LENG9, FCRLB, SERINC1, XPO5, GRSF1, LAS1L, PEF1, NEUROD1, CRLF3, CAMKK2, SAMD8, FZD5, DYRK1A, IMPG1, ZFP36L2, NPAS4, PTRH2, ZDHHC9, CBL, TOGARAM1, AP4B1, DUSP8, RAB10, UBQLN4, RCC2, SDAD1, ACOD1, QSER1, CUEDC1, WDR97, TMCO1, CTDP1, SCN5A, ABI2, PRIM2, PEX2, SIX5, FOSL2, BMP8A, ZBTB20, DCX, BMP2, ZNF335, CDC20B, CD226, SKP2, VIRMA, KCND1, MAP2K6, MROH8, SLC2A3, SUFU, WWC2, SLC2A14, UBE2W, PTPRT, SOX6, ACP6, TLK2, C1orf210, IGF1R, TENT4B, PIWIL2, LNPEP, SLC38A1, CALN1, ATG12, CDCA7L, ALS2, GFPT1, FAHD2A, MEF2D, TOB2, GRB2, SARM1, SRSF10, RTN2, CBX5, CHIT1, IGF1, SLC30A8, CD3G, NFKBIA, CREBRF, CADM4, TMED7-TICAM2, PDIA4, MED12L, DSCAM, PAX8, SACK1F, RASGRF1, C1orf21, FOXG1, PDIK1L, TBX6, VAT1, IQSEC2, PDPK1, KSR1, RIT1, PSD3, YY1, PHF7, SBDS, PTCHD1, RNF144B, ZKSCAN1, C6orf89, SHANK3, HDDC2, WDR37, SYT12, PER2, NSFL1C, ATG2A, OTUB2, SCAMP2, VAT1L, MOCS1, SGCZ, RBMS1, HAPSTR1, GNAT1
Column: peerj-10-14062-s001.xlsx-Sheet1-Unnamed_1
Caption: we identified 1,629 target genes from at least one of four target prediction algorithms (**Table S1**)  Target genes raw data from different tools  Click here for additional data file

Genes (658): NME6, DDX17, ERRFI1, TTC4, C2orf72, ALKBH1, CYLD, PRKAR2A, PTPDC1, SP1, GABPA, STAC2, ALDOA, DNAJC14, IQSEC1, MYC, ZFP14, HES2, ENPP4, RAD51, ADK, HSPE1-MOB4, VEGFA, C15orf40, ZNF207, CLDN4, POLE3, ORAI2, ZCCHC8, RNF11, ANO4, RGS5, ZBTB14, ZNF517, KXD1, RUSC2, SCAMP2, ZNF785, CMTR2, ADAT1, STARD5, ZNF37A, RIPOR2, HNRNPDL, LRRC32, TNFRSF13C, AFG2A, XIAP, MOGS, TALDO1, DDX19B, EIF4H, KLHDC8A, ONECUT1, METTL27, ACTB, ZBTB8B, TRAPPC2, MCTS1, LRRD1, UFM1, MELK, MAFK, XPOT, PRR11, SPA17, ATCAY, RELCH, ZNF430, EIF2B2, FPR2, ECH1, ZNF43, ADO, PDLIM3, CYCS, DSN1, FYCO1, OCLN, ZNF708, TCAF1, BDP1, BPTF, MRM3, HIC2, GINM1, VPS37B, ACTR2, HM13, NDFIP2, SLC25A2, ZNF669, LRIG2, SDF4, DCTPP1, PPARGC1B, IGF2BP1, KLK2, KLF13, UQCRB, ASXL2, HFE, KLHL15, BCLAF3, ZNF621, AREL1, CACTIN, PCBD2, PLSCR1, PHB2, CLEC4E, KIF1C, ANKRD36, CYB561A3, SLC30A4, IGF2BP3, AOPEP, SLC35F6, CYP20A1, MTHFD1, CHTF18, SAR1A, DPY19L3, SORD, TRAT1, YPEL1, BCAS3, ZNF431, MAPK1, APOBEC3A, NME4, SRCAP, SMYD1, YWHAZ, BAP1, TNRC6B, HIPK3, BCL11B, STARD7, LARS1, DHX15, C3orf38, DCLRE1B, NCOA3, ITPKB, POU2F3, AGK, MYBPC1, DNAJB5, CWC25, ZNF646, IHH, LSM10, ARHGEF39, MXD4, PPARGC1A, PAOX, BLOC1S3, EMP2, TMEM91, UEVLD, RABGAP1L, PKM, RPS7, ENAH, STX6, OXSR1, MYOZ3, PPP1R3B, GLI3, EXOSC2, TCP1, HACD4, PSMC1, PIGG, BRIP1, YOD1, WDR33, ZNF154, FHDC1, RTN2, GPSM2, NXPE2, SPIRE2, SET, ZNF84, SLC39A11, S1PR3, ZNF473, OSTF1, RPL37, SEC31A, SWSAP1, CSTF3, SEC24D, SGTB, EIF3D, ARC, SELPLG, VAV3, ZMAT3, SPTLC2, NDRG1, RTN3, RNPS1, NT5DC3, BAG6, LGALS8, FSTL3, NLN, TMOD2, BYSL, HIF1AN, TAOK1, WDR12, DVL1, ID2, KREMEN1, IFT38, DBT, LCE1A, LDHA, TRIP11, FBXL2, ESYT2, NPNT, CEP164, F2, ZNF101, SLC25A25, SNX2, PIGP, POLR2F, TRIM72, BAK1, FLVCR1, TXNIP, C19orf47, KCNN3, FEN1, MMAB, RPP14, MLF1, POFUT1, KDM8, PHACTR2, LAMP1, SEPTIN4, IMPG1, TXNL1, ZNF485, NUP62, PSMA3, WDR91, PTMA, LMNB2, MRI1, CELF4, VPS13C, ZNF439, ANG, PRRX1, GP2, DNAJC10, CASC3, PRPSAP1, PGR, THBS2, SYNGR1, SIRAL2, CMBL, GRB2, SYDE2, FOXRED2, REST, MRPL37, DAZAP1, MICALL1, SLC4A1, ARL8B, NR1H2, FBXL20, YIPF4, VAMP4, B3GALT5, SSPN, MOB4, GMEB2, YWHAB, COX6B1, TMEM132B, DCUN1D2, RAD54L2, TMEM59, LRRC27, SBNO1, CDK6, MGST3, TERF2, ZNF519, IGDCC3, GOLT1A, ZNF217, ZNF34, RRAD, BRAF, ABHD18, SMURF2, PNISR, TRIM71, SERPINH1, UBA5, AKAP8L, STOML1, ZNF239, CPT2, TLR6, ENO1, FXN, ZNF609, KCNMB1, ALDOB, ARPC2, CACNG8, ZNF264, GALNT6, IGF1R, NTSR1, SLC35F5, TNPO2, HSPA1B, CSTF1, PTBP1, NDST1, CCND2, ERVMER34-1, SGK3, CCN6, NCR3LG1, B4GALNT3, FFAR4, C20orf144, TIRAP, KCNN1, LAMTOR3, ZBTB34, MPPED1, EIF4A1, MAN2A2, MANEAL, STUM, CYB5R3, GTPBP10, CHST6, TSEN2, RAP1B, MEAF6, RFWD3, DMRT2, PHAX, TRA2B, G3BP1, FGFR1OP2, POLM, ZSCAN2, TTC31, NUP155, GOLGA8B, FNDC3B, BARX2, QRFPR, PRKD2, FAHD1, MYO1B, SSR2, MSC, LCLAT1, CHCHD4, RNF41, TOB2, BORCS5, PIK3C2A, LGSN, DYRK2, TIMM50, PHLDA3, ABHD15, ZNF724, AARS2, MAPK8IP3, GAN, PTOV1, GBP4, VMAC, FOXC1, CPSF7, NCKAP1L, STK25, ITPRIPL2, PIP4P2, NPHP1, DHTKD1, OSCAR, NPHS1, CDK4, TIMM29, PLIN5, C8orf44-SGK3, VMA12, NAA30, ING3, P4HB, KPNA6, HSP90AA1, TRAFD1, MYO18A, ACVR2A, ACTN4, TMEM181, H2BC5, TIGD1, ABL2, ZNF554, FAM9B, NXPE1, UBN2, MRPS10, ACACA, PAG1, MTDH, RPL24, ZNF699, SUFU, SLC16A9, HAUS2, CCDC158, AGTR2, FLNA, SART3, LEFTY1, DNAAF10, IMPDH2, ZNF100, ZNF573, CLMN, YY1, H3C10, DHODH, SHE, HRH4, DEGS1, ACSL4, CHCHD5, SLC1A5, ABRACL, PML, ETNK1, TOMM5, LRPAP1, SH3D19, TUSC2, CYB5D1, SLC22A23, TRAF1, KLF14, WDR31, HYCC2, NF2, MAP1S, RTL10, KLHL7, UBR4, SLC35E3, TMOD3, STXBP1, POLR3A, AAK1, TIAL1, ENTPD4, ZNF584, YEATS2, SRSF9, ZNF576, ARGFX, TTPAL, TRIM25, RBBP4, CACNB2, PARP2, CCDC30, PAICS, PLXND1, TLN2, PYGB, KCNJ6, SSTR2, FOXQ1, TIMM10, CYP19A1, IRGQ, GPI, BACE2, TMEM154, BRWD3, ACTC1, ISG20L2, NDE1, RABEP2, GPR156, LAIR1, TRAF7, IL23R, GATA6, PAPLN, ZNHIT3, POFUT4, FAM241A, MFSD11, PPP1R1A, CPNE1, HCAR1, CAB39, AKT1, APOH, TPR, MARVELD1, FGF19, CYP2U1, OPA3, PIGO, KLF10, NKX3-1, TM4SF5, CCR4, WDR5B, TMEM120B, SIAH2, AP4B1, GDE1, MYRF, ITGAL, GALNT7, KDM5C, KSR1, PCCB, MYADM, TRMT10C, ATP5MK, ATM, AGO3, DCP2, OCRL, PRDX3, ELK1, SREBF1, WTAP, MUC4, WIPF2, NUBPL, NDUFV3, TMEM86A, GTF2H5, CHD2, RCC2, HILPDA, ACAP2, CYB5A, TTC28, TSPYL1, PHLPP2, RDH11, RPL18A, TRIM28, DCTN4, EEF1B2, YTHDF1, ZNF786, RBAK, RUNX1, PALM2AKAP2, LIAS, RPS6, NOA1, HOOK3, LACTB, CYP4V2, VIM, FBXW8, ENSA, CYTIP, TENT5C, NODAL, HAUS3, IRF1, TRIM65, IDE, NDFIP1, GRK6, ICA1L, WNT10A, NOLC1, SLC15A2, TIMM8A, EIF2A, LIPG, MLX, AURKA, STXBP3, UGT8, AGO1, SLC28A1, MEI1, CHAMP1, RANBP2, UBALD2, WNT7B, F2R, WNK1, USP1, CD96, PPP1R15B, TXK, GATAD1, C10orf105, PRMT1, TESMIN, CLCN6, GOSR2, TGFB2, LMTK2, MT-CO1, NLGN2, RUNDC1, SIGLEC8, CMTM6, SOD1, HSPA4L, PSMD3, BBC3, IGSF3, E2F5, NWD1, HAS2, UBA52, OTOG, TNRC6C, EDARADD, ASTN1, RAP2B, IVD, FBLIM1, PLD5, C1QBP, DDX39A, PDE6A, P2RX7, ZBTB43, ANKRD62
Column: peerj-10-14062-s001.xlsx-Sheet1-Unnamed_2
Caption: we identified 1,629 target genes from at least one of four target prediction algorithms (**Table S1**)  Target genes raw data from different tools  Click here for additional data file

Genes (104): MITF, NEBL, APLN, MARVELD1, ESRRG, MAPK10, RANBP9, CACNA1E, TRIAP1, RAB15, KDM2B, GABPA, CEP41, NECTIN2, CCDC88A, OTP, GDF6, PTPN4, YBX2, EYA3, KPNA1, PPIA, CCDC178, KLF9, TUSC2, DSTN, SLC11A2, MYOG, B3GALT1, CBX1, RAD51C, ZFPM2, NEUROG2, POGLUT1, GABBR2, CRB3, TAB3, FGF5, GPRC5B, FRMD6, NCOR1, ITSN2, MAP3K11, SRGAP3, LPAR4, CRB1, UBASH3B, FOXN3, SORT1, GNAQ, KLHDC3, PRR3, TPD52L2, VIM, LRP12, SON, SH3GL2, REPS1, PGR, RNF144A, KBTBD4, MPLKIP, KCNMB2, SLC7A1, PYM1, DTX1, ZWINT, DOCK3, TRIM13, GFM1, ASAP1, DTNA, SAP30L, PEX5, MMP14, CAMKK2, BCL2L2, ST8SIA4, LCOR, CACUL1, FBXO33, TOM1L2, NSD2, YTHDF2, NDEL1, ETV6, ATP2B2, ENSA, H3-3B, LBR, PLXNA1, NF1, NRP1, LOXL3, RIN2, ARFGEF1, RAB11FIP4, SLC45A3, PITHD1, CDC25A, KCNH5, SUFU, ABR, SHTN1
Column: peerj-10-14062-s001.xlsx-Sheet1-Unnamed_3
Caption: we identified 1,629 target genes from at least one of four target prediction algorithms (**Table S1**)  Target genes raw data from different tools  Click here for additional data file

Genes (1585): LMO3, ZNF281, MRPS2, ZNF335, GZMB, ANKRD36, FCRLB, LOXL4, FOXN3, ZNF48, GATD1, SACK1F, PSD3, CHFR, ARAP1, DNAJC14, GDE1, DHTKD1, ROBO2, SSPN, ZFPM2, MED12L, PAPOLG, SNIP1, GOSR2, PRR20E, C8orf44-SGK3, SRCAP, TCF23, TRIM25, CDC20B, CASP10, ZNF708, SARM1, APOBEC3A, PLXND1, ZNF554, GJC1, FRZB, PML, GRAMD2B, MBTD1, KRTAP10-11, SAMD1, NCAM1, PIK3C2A, IGF1, PTPRT, FOXP1, TIPARP, PPP1R3B, JADE2, SUFU, DNAAF11, SDAD1, SPEG, ABRACL, NSD2, LIPG, FOXG1, SORD, MYOZ3, ZC3H12C, AMBN, ADGRB3, AP1B1, ALS2, GFM1, CDPF1, ZNF519, NR1H2, TINF2, CXorf38, FOXRED2, CD28, PAK3, ZHX1, YEATS2, TET1, TLN2, PABIR2, XIAP, MECP2, FRMPD4, SHANK3, PAICS, MNAT1, PBX1, CADM4, GAN, SUV39H2, RAB11FIP1, NR2C2, RDH11, ENAH, C1orf21, MR1, CEACAM1, LRRC28, FIGN, AGTR2, ALPK3, XPO5, ARFGEF1, ELAPOR2, ZFP14, DUSP8, TMEM59, PPARGC1A, JADE3, TMCC3, SMCO1, CLDN4, UFM1, AMT, ARPC5, ALDH3A2, ATAD1, SPN, CASC3, CYB561A3, SLC30A8, KIF1C, SSR1, WDR33, OSCAR, BACH2, NR6A1, SKA2, FOXC1, ENSA, PLXNA4, ZNF485, DIXDC1, CCDC178, SERINC1, FBXO33, TMEM154, SERPINE1, RPL18A, POLR2F, GTF3C4, WDR31, KDM6A, PTGFR, BNC1, LCLAT1, ZNF669, POLE3, CYP4A22, AP1AR, TIMM10, USP33, NR4A3, ANKRD62, WNT10A, LRCH1, ZNF37A, PYCR1, RELN, SRSF8, RGS5, SCML1, POP1, CRELD1, SLF2, LCE1E, SGTB, LRPAP1, MAN2A2, ZNF550, TM4SF5, ITPRID1, FPR2, FBXL20, PLSCR1, DMRT2, CACNG8, ZNF785, SYDE2, ETS1, CD96, TMUB2, ZNF786, MLXIP, DYRK1A, SIAH2, SPECC1L, GTPBP10, ARID5B, TWF1, BCLAF3, CMTR2, RABGAP1L, LIMD1, ZNF449, LRP12, BARX2, ZNF441, MMP14, NMNAT1, HLA-DPB1, GRSF1, ATP2B1, ZNF576, C20orf144, DOCK3, PIGG, ONECUT1, TTC4, HPSE, TRNP1, ZNF491, RASGRF1, CENPU, STX11, C1QBP, IL23R, NIPSNAP2, GP2, TNRC6C, TRPV5, ATM, MELK, GNAQ, SLC11A2, VIRMA, MRPS10, BMPR2, ZNF618, RPS6KA3, BCAS3, KIF20A, STX6, ACSL6, KLF14, PI15, LDHA, PEF1, AGFG1, C2orf72, F2R, AFG2A, GK5, NWD1, ADGRG2, ISG20L2, MTCP1, HSP90AA1, CSRP1, PRKG2, TLR8, CCNP, PARP2, CNOT7, ZNF724, ELK4, HAUS2, EYA3, USP15, CLCF1, GNA13, GABRA3, RFWD3, TIAL1, C17orf75, TIRAP, WASHC4, ACTR2, LAS1L, PLEKHA8, TENT4B, CYP7B1, ADD2, HIF1AN, KIRREL1, TXK, H2BC5, MAPK10, ITGAL, ACOD1, CNPY1, ANO3, NKX3-1, GPSM2, RXFP1, USB1, POLH, TMCC2, ST8SIA4, DISC1, ABR, WIPF1, AGO1, PLCH1, HIPK2, VPS37B, ZNF621, CYTIP, DDX39A, NPHS1, RP1L1, TRAFD1, RBM12, NAA15, ADK, CAMSAP3, YY1, TRIM62, MRI1, MICOS10, DMXL2, ANKRD52, NSD3, CYP20A1, DDHD1, HYCC2, GFPT1, RAD54L2, FLVCR1, C3orf18, HOMER2, CBL, IQCB1, LACTB, DNAJC27, DDI2, KPNA6, ANKH, ERMP1, SLC35B4, GEN1, MPP3, PALM2AKAP2, KRT74, RBMS1, ENO1, CDK1, CHM, RNF144B, GSE1, PIEZO2, TRIB2, HCAR1, CACTIN, TXNIP, OTUD3, NR2C1, TUSC3, FYCO1, YWHAB, RCOR1, ARC, ZNF217, NCOA3, FOSL2, DEGS1, ZNF652, KCNMB1, GTF2H5, SLC39A11, SON, TRA2B, TTC28, VAT1, LAIR1, TSR2, RPS6KA2, EMC3, OTOG, TPR, TMEM217, NDUFV3, PHETA2, OTUB2, SRSF10, TNFRSF13C, RSPH4A, NUFIP2, MAPK8, C15orf61, KLF6, DTX1, MED19, MYBPC1, MAPK8IP3, SRSF9, ZXDC, RALB, PLXNA2, VEGFA, EIF4A1, NXPE3, SBDS, CRAMP1, USP1, TMEM86A, ID2, CEP83, HDDC2, GBP4, TCTA, HAPLN4, UST, VPS53, CACNA1C, CCNJ, ABHD15, CHIT1, STXBP3, COQ10B, SMKR1, PSMA3, AFF1, ZNF517, GPM6B, SCN5A, CCNG2, DCUN1D2, PDS5B, FCHO2, SLX4IP, MTCL3, PLCB1, RLIM, UBALD2, LCN10, STXBP1, PDPN, LOX, BLOC1S3, CCR4, CCDC30, ATP2C1, SAR1A, TTPAL, PLIN5, PAN3, ANG, FKBP5, NRN1, GNAT1, PAX8, UNC80, NEUROD1, KIAA1958, AGPS, MFSD11, ZFP36L2, DHX40, LCOR, ZKSCAN1, TMEM132B, FER, LHFPL3, SLITRK2, TIMM50, NLRC5, SOCS4, SLC22A23, RAPH1, FAM234B, KLF10, TLK2, NRG1, ATPAF1, ENPP6, E2F7, ATP2B2, TMEM181, SOBP, UCK1, MYOG, ZC3H13, TRDMT1, CHD1, TRPV4, MRPL57, SBNO2, XK, CCDC117, TRAF1, NAA30, SLC2A3, MYC, FAM107B, BAG1, SPTBN1, ACTN4, PLD5, NXPE1, PEAK1, SH3D19, NEBL, DSCAM, UBE3A, MLX, TFCP2L1, ABI2, ZNF239, POGLUT1, APOH, SSR2, KDM8, TTL, TMEM161B, DCLRE1B, SHC3, MAFK, KLF9, PARP14, RAD51, HDIP1, SLC15A2, TUSC2, UHRF1, CCDC158, HCK, CECR2, PRR11, ANO4, SEPTIN4, IVD, HTR7, NTSR1, MRTFB, ACVR2A, SLC7A1, PAPOLA, YPEL1, DTNA, RUNDC1, SMYD4, NODAL, SCN4A, PRR23C, ZBTB34, MKNK1, YIPF4, TRAF3, CHCHD4, NCK1, PIGO, BNIP5, KCND1, SP100, AMER1, DCBLD2, CMKLR2, CELF4, PPP1R12B, TRIM71, PHC3, SLC35F6, PPIA, PHLPP2, FOXQ1, CLXN, IL6ST, SIX4, STON1-GTF2A1L, STK4, ANKRD12, TMOD2, CHD2, SECISBP2L, CBX1, B3GALT1, PTPN11, PELI1, COLEC11, CACNB2, CYCS, GOLGA8B, DCHS2, ZBTB8B, RPL15, PDLIM3, MROH8, TFDP1, FRMD5, LOXL3, PIGP, BORCS5, PTBP1, MGA, TSEN2, TMEM120B, LAD1, FBN3, TMOD3, IBSP, MINDY2, RAB10, DCAF4L2, IHH, MCTS1, UBN2, KCNJ6, UNC5D, CCND2, TALDO1, ZNF101, WBP2, HNRNPA1, CD3G, CDC42SE1, IDE, NR3C1, NME4, ICA1L, ITSN2, FSHR, DMRTA1, SKP2, PDE4D, KCNJ13, ATG12, C10orf105, PYGB, DSTN, MAP2K6, DBT, DDX17, HIPK3, LRRC32, MEIOC, TOMM5, PTK2B, HOXD8, MLEC, WIPF2, FRMD6, SOD1, LGI2, METTL4, ARHGEF39, CYP2U1, FOXK1, NPAS4, GPNMB, CREB1, MARCHF1, SORT1, TIGD1, IRF1, PITPNA, EIF2A, LGSN, YBX2, FEN1, RNPS1, SLC4A9, MTHFD1, UGT8, POLM, IPPK, TRIQK, ZNF440, NUP62, OCRL, CHCHD5, PEX2, PGR, FHDC1, ZNHIT3, SHE, DENND1B, SNX2, AGK, NCKAP1L, C6orf89, BACE2, F2, GALNT7, LENG9, XPOT, NRIP1, NTNG1, TMPRSS11B, UBA5, NDE1, DNASE2, ATG2A, UBA52, SMAP1, CD226, SLC25A35, ZNF599, NEUROG2, HSPA4L, SLC1A5, DAZAP2, CASP7, IGSF3, SPTLC2, AKAP19, BMP8B, SLC35A2, PLIN3, MSC, FGFR1OP2, ZNF699, FGF5, NHSL3, STAC2, LAMP1, STARD5, DNAJC10, ALDOA, CAPRIN1, CCDC121, CELSR3, BAK1, ALDOB, ANKRD46, PROK2, ZMAT3, VMAC, ARHGAP29, YTHDF1, LSM11, RUFY3, ITPKB, SMOC1, AP4B1, SOST, KCNH5, ISCU, SLC14A1, PIP4P2, SOX12, INO80D, FAHD2A, ARL15, TRIM44, DSN1, DVL1, SMYD1, POGLUT3, DAZAP1, MTDH, CAB39, CYP4V2, SLC16A9, BPTF, MYADM, SOCS2, GOLT1A, KDSR, DOCK11, NOA1, BAALC, FCGR1A, WDR64, NFYA, ZNF451, ZBTB20, FGF19, LNX1, VAMP7, POLR3A, MT-CO1, BYSL, USP6NL, TECTB, LATS2, DOT1L, MEI1, ZNF34, RAB15, HACD4, LRIG2, ESRRG, FLNA, TRAPPC13, DGCR8, MYO1B, YWHAZ, CDCA7L, ERCC6L2, IGDCC3, PHACTR2, OXSR1, CDC25A, IFT38, POMGNT1, TMEM106C, VMA12, METTL27, NDST3, PTPDC1, KLF13, IPMK, NLGN2, WIPF3, PDIA4, RELCH, AKT1, CPSF7, GRK6, PDE1B, PNPT1, AGO3, ZDHHC9, GMEB2, PSMD3, CTDP1, ASAP1, CEP41, IMPDH2, UBR3, PCBD2, DHODH, SET, PHF7, NOVA2, PSMC1, GLS, GAS7, GRIA4, TOGARAM1, H3-3B, SLC39A6, TIMM29, RPL37, RRAD, RAP2A, RPS6, ABCC9, SLC2A1, TUBGCP4, PLEKHM1, SREBF1, WNT5B, IMPG1, ELAC1, SGK3, CNDP2, GATA6, NKD1, ATCAY, TGFB2, CYB5R4, SLC38A1, CCDC62, PTGES3, PHAX, ZNF609, SLC45A2, DCP2, HSPA1B, MEOX2, RAB35, PANO1, CPD, WDFY3, GRIK3, PAOX, DCTN4, UBR4, PRR20C, TOM1L2, NECTIN2, ZNF75A, TXNDC17, TSPAN17, KDM5C, SRGAP2, GTF2A1L, MUC4, OCLN, TAB3, RABEP2, CCN6, CC2D1B, RAB6C, ALDH1A2, WASF3, FTSJ1, CELF2, DFFA, NME6, SMURF2, TRMT10C, SMIM14, BMP2, LIMS1, ACACA, ASXL2, FLT1, FAM227A, DNAJC6, TRAF7, DPP4, ZNF704, SPA17, SP1, SLC7A11, AK7, KCND2, KXD1, FLG2, UBE2G2, VGLL3, RNF144A, HES2, NFRKB, STC1, PLCXD2, CSNK1G2, ITGA6, DIO2, SBNO1, ZNF154, PHLDA3, ABHD18, RNF150, MBNL3, ENTPD4, KLHL36, PTGER3, YOD1, ESYT2, RBMS3, TMCO1, NFAT5, IGF2, QSER1, OLFM3, TNPO2, KPNA1, SLC4A1, ILDR1, ACSL4, PAPPA, C19orf47, MANEAL, THBS2, CCDC68, RBAK, LEFTY1, EIF4G3, MITF, UBASH3B, SLC45A3, KCNN1, IRGQ, ZBTB43, PTMA, RAB11FIP2, CNTN1, MPPED1, FAHD1, KCTD15, AQP8, NPC1, TESMIN, WNT7B, LNPEP, FZD5, MMP16, MAPK1IP1L, OTP, PLAGL2, DCTPP1, SCN8A, KY, RAB6D, ACTC1, CCNY, TCIM, KIAA0408, TRERF1, ESCO2, QRFPR, ZNF646, RTN3, ENPP4, SLC32A1, ECH1, ZNF595, CDK4, TUB, CTBP2, EPB41L5, CRLS1, MAPK1, ZNF578, LGALS8, KCNIP2, IGF1R, ZNF514, ERRFI1, FAXC, POFUT1, TOMM40L, ARGFX, SCAMP2, MIER2, AMMECR1L, ZNF100, TIGAR, ZNF84, DPY19L3, SKIL, BEND4, HAPSTR1, C3orf38, TTC31, HAS2, NLN, ERVMER34-1, SENP1, NUAK1, STOML1, PER2, PIWIL2, LDLRAD2, CWC25, RAP1B, SHTN1, GDF6, RUSC2, CSMD1, ZNF430, GALNT6, P2RX7, DYNC1LI2, ARL8B, EMP2, ADGRG6, RIT1, KCNMB2, STAMBP, MYO18A, PLOD2, PRMT1, NT5E, AKAP8L, KCNN3, PPP4R3B, FAM53B, BAG6, AKAP17A, ZNF439, LMTK2, SINHCAF, TIMM8A, EDARADD, NXPE2, RAB30, CSTF1, PTOV1, KLHDC8A, SIM1, SIGLEC8, ZNF260, MBL2, SH3TC2, PTAFR, RAB11A, PLXNA1, BRAF, ZBTB14, TMEM130, SLC35F5, ZZEF1, RPS6KB1, UMPS, FBLIM1, OGFRL1, RNF11, ASXL3, OPN5, ZDHHC3, WDR37, TRIAP1, UBQLN4, CARF, PPP1R1A, BMP8A, RAP2B, UEVLD, GAB2, LYSET, VHL, VAT1L, SELPLG, MOCS1, RANBP9, B3GALT5, TXNL1, AJUBA, CPNE1, GABRA5, GIMAP8, BDP1, SEC31A, ZNF573, DCX, HIP1, PPP1R15B, CDC42BPA, FANCF, RANBP2, TMEM121, DNAAF10, ZNF507, GALNTL6, ALKBH1, LIAS, TMEM70, GNG12, CEP164, AMIGO1, CRB3, UBE2L3, CAMSAP2, ADAM20, NT5DC1, CBX5, ZNF862, ACP6, ZSCAN2, CDK6, CD84, GINM1, HSPE1-MOB4, GAB1, LDB3, SIRAL2, TENT5C, KIF26B, ETV6, PDE6A, VANGL1, ZNF43, APOO, SART3, TGFBR2, APPBP2, CLEC4E, FBXL2, DSTYK, CRB1, STUM, ALG9, HDX, POU2F3, PTPN4, CYLD, PTRH2, RCC2, PDIK1L, PAPLN, RHO, SSTR2, CMTM6, RAD51C, EIF4H, SND1, ACAP2, C15orf40, TSPAN9, FANCA, TEX38, ADO, COX6B1, TMED7-TICAM2, CYB5R3, PNISR, RRP7A, EEF1B2, TMEM91, ABCC5, NPR3, LONRF2, HM13, SLC30A4, HOOK3, EXOSC2, STARD7, DNAJB5, NFKBIA, CHTF18, TNRC6B, EIF2B2, HIC2, ZNF431, B4GALNT1, RNF41, B4GALNT3, HNRNPDL, FNDC3B, BAP1, ZNF805, NT5DC3, MICALL1, BRIP1, IL13RA1, OSBPL8, CHST6, S1PR3, LSM10, FBXW8, MRPL37, NUBPL, ELK1, ZC3H6, HPGD, NSFL1C, FAM9B, FKTN, TAB2, BRWD3, KBTBD4, SLC35D4, CTSB, TBC1D16, WTAP, KSR1, B3GALNT1, RPL24, PRKD2, CLMN, SH3GL2, ZNF207, WDR91, NF2, DUSP3, LPAR4, TRAPPC2, ADAT1, LMNB2, NDEL1, DENND2B, SAP30L, EML1, SLC35E3, MMAB, DACT1, DDX19B, ING3, RBBP9, RNF168, PANK4, PLTP, CDC40, MOB4, GABBR2, SEC24D, PCCB, LARS1, CA3, CSNK1G1, HILPDA, BBC3, KIF2A, MYT1, BICD2, HERC1, ZNF584, ZNF691, KLHL7, RPS6KA6, MLF1, TAF8, OR12D3, RIN2, URB1, PPM1E, TNPO1, MPLKIP, CGNL1, STK25, RIMS4, IQSEC1, FZD3, CREG1, BLTP3A, PTCHD1, NF1, E2F5, IGF2BP1, SIX5, TOP1, TANC2, GATAD1, BCL2L2, SLC28A1, MCC, ZCCHC8, TPD52L2, SYNGR1, SOX7, POU3F2, PPP1R9A, PHB2, PYM1, PDE1C, SAMD4B, TACC1, RIPOR2, COXFA4, MED14, P4HB, SRGAP3, TOB2, CAMKK2, AOPEP, PCBP2, PRKAR2A, ORAI2, CBX2, FGR, PEX5, C4orf46, UBE2W, TCP1, PTBP3, PTPRO, DGKH, RTN2, TRIM72, SLCO2B1, WDR97, TENM1, E2F2, MOGS, AARS2, MEAF6, CD274, KDM2B, YTHDF2, OPA3, CYP19A1, FBXL3, CLINT1, GATAD2A, ZNF426, GPR156, ARPC2, PLS3, ZWINT, ZNF557, FAIM, KLK2, VPS13C, REPS1, VAMP4, POLR3G, VANGL2, APLN, IGF2R, TAF1, STRN, PRR3, WWC2, CNTN5, PRR20A, NR2E1, RIMKLB, KREMEN1, ADCY7, HOXB2, SLC7A6, SULF1, PPARGC1B, NRP1, ZNF264, ETNK1, TMEM245, TNFRSF9, CCNI2, VAV3, LBR, VCL, AURKA, PITHD1, SLFN13, PRDX3, HSPA12A, KLHL18, TNFSF14, PKM, SLC25A26, ASTN1, DHX35, PDPK1, SERPINH1, ARL10, ATXN7L3B, PRPSAP1, TMED7, TCAF1, PIAS4, TWIST2, RBBP5, MPHOSPH9, MXD4, TMEM64, TRIM13, TMX1, TBX6, SPIRE2, SGCZ, NPNT, GRB2, GPI, FASTKD1, ZNF614, PRR20B, BKGD, BCL11B, MEF2D, GLT8D1, SDF4, MGST3, IPO9, SYT14, PARP8, LCE1A, ZNF559, SEMA5A, TMEM132C, MYSM1, TCF4, DCAF12, DMRT1, PPM1K, TAOK1, RNF20, C1orf210, SLC24A2, MAP3K11, CREBRF, RUNX1, PCDH17, DGKE, SAMD8, MEF2A, SLC25A25, CCSER2, RIC1, EIF3D, GLI3, CLCN4, USP13, LRRC27, NDFIP1, CALN1, RBM18, GABPA, UGT3A1, WDR5B, SLC2A12, ADAMDEC1, LRRTM1, RPS7, SLC33A1, CCDC88A, LAMTOR3, SMG6, TRIM28, DLX3, CSRNP3, PAG1, GPRASP1, NOLC1, CD300LG, TASL, CPT2, TMED9, IFT56, PRRX1, G3BP1, CHAMP1, NUP155, GIPC3, SLC2A14, CSTF3, HRH4, ZNF384, SLAIN2, SLC20A2, DHX15, CNTN2, HAUS3, FSTL3, WDR12, ATP5MK, CSTPP1, CMBL, WNK1, TERF2, GTF2H1, CYB5A, NDST1, MARS2, MCFD2, TLR6, SWSAP1, GPR155, ZSCAN25, RPP14, SRSF3, VIM, MVB12B, AAK1, SH2D4B, RTL10, PRR20D, MYRF, FFAR4, SLC12A2, TRIM65, SLC25A2, WDR7, PRIM2, SYT12, CALHM4, CYB5D1, ITPRIPL2, PTK2, RCE1, FAM241A, ACTL6A, GSTM4, MAP1S, IQSEC2, IGF2BP3, TSPYL1, RBBP4, NDRG1, ABRAXAS2, OSTF1, CRLF3, H3C10, LYN, ABL2, ULK2, NCOR1, ADNP2, ZNF473, RBSN, NCR3LG1, NDFIP2, NPHP1, CUEDC1, TOLLIP, SOX6, TRAT1, UQCRB, FYN, RAG1, MARCHF6, SFT2D3, MRM3, DYRK2, REST, TRABD2B, MARVELD1, CACUL1, NCAPG, FMN1, IL1RAPL1, ZRANB1, LRRD1, ACTB, KLHL15, TRIP11, CLCN6, GPRC5B, FXN, CACNA1E, ZSCAN23, ATG2B, RAB3B, POFUT4, KLHDC3, HFE, SLC38A5, AREL1, RAB11FIP4
Column: peerj-10-14062-s001.xlsx-Sheet1-Unnamed_4
Caption: we identified 1,629 target genes from at least one of four target prediction algorithms (**Table S1**)  Target genes raw data from different tools  Click here for additional data file

Paper: PMC9482771
